Paper: PMC6635756
Gene lists read by software from the paper's tables and supplementary files (Rummagene). Names were converted to human gene symbols, whatever the organism studied; row order is not kept.

Column: IJC-145-401-s002.docx-0-Supplementary_table_1-_Selected_genes_and_respective_genomic_coordinates_and_region_size
Caption: We selected 12 genes, spanning a total region of 688,440 bp (Supporting Information Table **S1**)  Supplementary table S1‐ Selected genes and respective genomic coordinates and region size.Supplementary Table S2: Alignment statisticsSupplementary Table S3 – Performance test: detection of naturally occurring splice events detected in BRCA1 and new eventsSupplementary Table S4 ‐ Performance test: detection of naturally occurring splice events detected in BRCA2 and new events  Click here for additional data file
Genes (12): RAD51C BRCA2 TP53 STK11 MSH6 PTEN MSH2 CDH1 SLX4 RAD51D MLH1 BRCA1
